Paper: PMC7795941
Source: Rummagene, which extracts columns of genes from supplementary tables. Genes are given as human symbols even where the study used another organism, and not in the table's order.

Column: cancers-13-00091.nxml--Gene
Caption: immune responses to BCG, tuberculosis (TB), and trained innate tumor immunity. As shown in **Table 1**  Genomic biomarker panel of 26 SNPs and their allelic statesSLC11A1/NRAMPCD14CD18CD209TLR2TNFIL1BIL8IL10IL12B-near 5′IL23RCCR5CXCL12SP110BTNL2
Genes (13): BTNL2, CCR5, CD14, CD209, CXCL12, CXCL8, IL10, IL1B, IL23R, ITGB2, SP110, TLR2, TNF
